Paper: PMC10034982
Gene lists read by software from the paper's tables and supplementary files (Rummagene). Names were converted to human gene symbols, whatever the organism studied; row order is not kept.

Column: ao3c00056.nxml--Protein
Caption: ELOVL1 are the lungs, skin, stomach, kidneys, and highly myelinated parts of the CNS (**Table 1**)  ELOVL Family Members, Their Tissue or Organ Location, and FunctionELOVL1ELOVL2ELOVL3ELOVL4ELOVL5ELOVL6ELOVL7
Genes (7): ELOVL1, ELOVL2, ELOVL3, ELOVL4, ELOVL5, ELOVL6, ELOVL7
